Paper: PMC9798925
Source: Rummagene, which extracts columns of genes from supplementary tables. Genes are given as human symbols even where the study used another organism, and not in the table's order.

Column: jciinsight-7-153836-s006.xlsx-Key_enzymes-Supplementary_Table_1_Analysis_of_key_enzymes_of_the_pyrimidine_synthesis_salvage_pathway
Caption: Supplemental table 1
Genes (16): UPP2, UCK1, CTPS1, TYMP, CAD, CDA, UPP1, TK2, PUDP, DHODH, CTPS2, DCK, UCKL1, UCK2, UMPS, TK1
